Source: Rummagene, which extracts columns of genes from supplementary tables. Genes are given as human symbols even where the study used another organism, and not in the table's order.

Genes (28): GADD45B CDKN1A CCDC80 NOX1 DUOX2 TGFB1 ACTA2 RAC1 VDR TGFBR3 SMAD7 NOX4 KRT19 TGFB2 DUOX1 TGFB3 FRMD6 NOX3 NOX5 BMF TGFBR1 COL1A1 NOXA1 NOXO1 GAPDH CYBA TGFBR2 CYBB
Column: 41392_2025_2347_MOESM1_ESM.docx-2-Supplementary_Table_3_Human_primers_used_for_quantitative_real-time_PCR

Genes (26): TGFB3 GADD45B TCEAL1 NOX5 NOXO1 TGFBR3 NOX4 TGFB1 BMF KRT19 TGFBR2 GAPDH CYBB CYBA DUOX1 NOXA1 FRMD6 RAC1 NOX3 CCDC80 TGFBR1 TGFB2 NOX1 VDR SMAD7 DUOX2
Column: 41392_2025_2347_MOESM1_ESM.docx-2-Supplementary_Table_3_Human_primers_used_for_quantitative_real-time_PCR_1

Paper: PMC12358586
